Paper: PMC4378855
Gene lists read by software from the paper's tables and supplementary files (Rummagene). Names were converted to human gene symbols, whatever the organism studied; row order is not kept.

Column: pone.0121912.s002.xlsx-Data-Gene
Caption: in each of these pathways is given in the supplementary files (additional excel sheet: **S2 Dataset**)  Excel sheet with complete gene list arranged according to pathways that differentially regulated.Complete gene list in the pathways that were differentially regulated in relapse in comparison to newly diagnosed APL patients on a microarray gene expression profile.(XLSX)  Click here for additional data file
Genes (201): MLLT3, POU3F3, TIMP3, DICER1, CRIM1, COL17A1, NKX3-2, TREM1, HES6, SEMA3F, CDH4, HOXA1, SELL, CYSLTR2, CLDN5, EPB41L3, MCAM, CD163, IL2RG, LAMB1, SEMA5B, ITGA6, EPHB2, CEACAM6, COLEC12, MUC4, TNFRSF21, LAMC3, RNF125, HES5, ACKR3, UNC5B, C1QB, TNFSF4, NLRP3, BEX3, SLA2, CDKL5, FGF14, CLEC4E, EGR3, NRP1, BPI, GJB6, FGF17, CCL23, CD36, FZD2, COL8A2, CDK8, GYPB, IL18, DAPK2, SELP, LILRA1, VPREB1, CDK9, FZD10, C1QC, SPN, CDH1, JAM3, CR1, CD59, IFIT1, DEFB1, CCL3, EPB42, CD86, RCAN3, CCNG1, RAET1E, PTCRA, COL6A2, PAK1, LTF, LILRB2, CTNNAL1, LAT2, IL12A, APOE, ZAP70, COL5A1, KLRG2, PCDHA8, FZD3, TLR4, C1QA, PCDH11X, ITGB4, TP53, SQSTM1, IL17D, CD24, IER3, CDH2, CDH22, AMIGO2, ACIN1, MYC, CD38, ITGB5, CCNE2, TLR8, CXCL8, VEGFA, NEUROG3, CD1A, GATA3, MAST1, GPR65, CLEC4A, OLR1, FOS, SAMHD1, IL2RA, TRAF5, HES1, CMKLR1, CLIP3, IRF8, SMO, NME5, CD177, EFNB1, GAL, CD200, PTPN6, TNFRSF14, BIK, IL18R1, BAG3, TNFSF10, IFI16, CDH26, FGF11, CCND1, ATL1, AZGP1, CD5L, AMIGO1, NTF3, ADA, ANXA5, IFI27, CLEC5A, GZMA, SLC7A9, TNFRSF11B, CD3D, LAX1, PRG3, LY6K, DLL3, CRMP1, PGLYRP1, LGALS1, PDE8B, CD34, IL1RAP, TLX3, CEACAM8, NCAM1, DMTN, EFNB3, CCNA1, FZD7, VCAM1, FCGR3B, IL18RAP, BCCIP, PCDHB11, CLEC4D, CEACAM1, ALDH5A1, CCNC, TLR5, BCL2L1, ANGPTL4, IL1B, DLL1, CERCAM, TCIRG1, LILRA3, COL16A1, CUL3, SEMA3G, TLR10, IL1R1, CCNA2, MMP9, CCNB1, LILRA5, AJAP1, ADGRB1, CDCA7, DEFA1, PCDH8, VIPR1, SEMA7A, BAX

Column: pone.0121912.s002.xlsx-Data-GeneSymbol
Genes (200): RCAN3, LAMB1, PGLYRP1, CEACAM6, CLIP3, PCDHA8, TNFSF4, TLR10, CCNA2, IRF8, MUC4, CERCAM, CCNC, FGF11, ATL1, ITGA6, SEMA3G, GATA3, CDCA7, TRAF5, SEMA3F, CDH2, IFI16, EFNB3, CD177, EPB41L3, SEMA7A, TP53, CD59, ALDH5A1, IL18R1, ACKR3, BCCIP, FZD7, AMIGO2, BAG3, SMO, ACIN1, PRG3, HES6, CD3D, ADGRB1, CCND1, MAST1, DLL1, KLRG2, CD163, CEACAM1, CRMP1, MCAM, CDH22, ITGB4, LY6K, SQSTM1, CD200, IFI27, POU3F3, CMKLR1, PAK1, C1QC, GPR65, PCDH11X, BPI, CR1, PTPN6, CEACAM8, NME5, TNFRSF14, TNFRSF11B, CCNE2, CDH26, TNFRSF21, FOS, LILRB2, CDH1, SLC7A9, CLEC4E, MMP9, VCAM1, IFIT1, CLEC5A, IL2RA, EFNB1, IER3, LILRA5, BIK, IL18RAP, GYPB, NCAM1, TLX3, TLR4, LAX1, UNC5B, AZGP1, GAL, VPREB1, IL12A, COL17A1, DEFB1, ADA, TLR8, LGALS1, APOE, FZD3, CDKL5, CD5L, IL1B, CLDN5, IL2RG, CUL3, CDH4, JAM3, RNF125, HOXA1, CD36, SPN, IL17D, COL8A2, TREM1, NLRP3, TNFSF10, GJB6, EGR3, COLEC12, PCDHB11, NTF3, CCL3, CXCL8, TCIRG1, SAMHD1, CD34, PTCRA, CLEC4A, FCGR3B, BCL2L1, IL1RAP, DICER1, CYSLTR2, C1QB, CD1A, RAET1E, ANGPTL4, CCNB1, SELL, NEUROG3, CD38, COL6A2, CCNA1, ITGB5, CD86, PCDH8, SEMA5B, GZMA, NRP1, ZAP70, DLL3, MLLT3, CCL23, EPHB2, CCNG1, DMTN, DAPK2, CDK8, LAT2, SLA2, FZD2, C1QA, VEGFA, AMIGO1, PDE8B, BAX, OLR1, CDK9, HES5, BEX3, TLR5, LAMC3, LILRA3, COL16A1, LTF, DEFA1, COL5A1, MYC, IL18, SELP, CRIM1, HES1, EPB42, FGF17, ANXA5, NKX3-2, FGF14, CD24, VIPR1, AJAP1, CTNNAL1, FZD10, CLEC4D, IL1R1, TIMP3

Column: pone.0121912.s002.xlsx-eliminated-Gene; pone.0121912.s002.xlsx-eliminated-GeneSymbol
Genes (38): EBI3, IFI27, IFNLR1, GPRIN1, PIGN, GPR85, IFNAR2, GPR146, GPR88, IFI16, CSF2RA, IFITM5, FOXD1, IRF8, IL6R, BAX, FOXN2, PLEK2, IL3RA, PLEKHA6, PIK3C2A, PIGP, GPR84, ADGRG1, IL18, PIP5K1B, IL2RG, MTMR8, IPMK, ADGRA3, IFIT1, MAVS, ADGRG6, MPL, GPRC5B, MDM2, WLS, PITPNM2

Column: pone.0121912.s002.xlsx-List_of_upregulated-Gene
Genes (155): LILRB2, COL5A1, SELL, TIMP3, MYC, ACKR3, TRAF5, IL17D, BCL2L1, CCNB1, EGR3, IL18R1, AZGP1, ZAP70, HES5, IL1B, JAM3, NKX3-2, FZD10, VIPR1, LTF, SEMA7A, SEMA5B, EPB42, CUL3, CRMP1, C1QB, IL12A, CLIP3, TNFRSF11B, CD59, ITGB5, CD34, CDK8, TLR5, ITGA6, NRP1, MUC4, BIK, LILRA3, EPHB2, LAMB1, COL16A1, CD3D, HOXA1, DMTN, IL2RG, COL17A1, PAK1, EFNB1, CDH2, SELP, CD163, TP53, TLR10, ITGB4, FZD2, IFIT1, ADGRB1, AJAP1, GPR65, CXCL8, PGLYRP1, TNFRSF21, CDCA7, GATA3, IL18RAP, CCNC, CD1A, FZD7, AMIGO1, CD36, MAST1, ADA, PCDHB11, FCGR3B, MLLT3, CD177, NME5, SLA2, FGF11, PTCRA, MCAM, CDH1, EFNB3, BEX3, CCNA2, PCDH11X, GJB6, ANGPTL4, GAL, ALDH5A1, VCAM1, PRG3, CDH22, CLEC4A, CD200, DLL1, TNFSF10, HES6, CCNE2, VPREB1, IFI16, TNFSF4, FOS, COLEC12, IL18, LILRA1, AMIGO2, LAMC3, CDH26, COL8A2, GYPB, TLR8, GZMA, IFI27, FGF17, MMP9, BAG3, APOE, CEACAM1, PCDH8, FGF14, BPI, SMO, COL6A2, IRF8, CCNG1, CLDN5, FZD3, PDE8B, KLRG2, CEACAM6, CCND1, CD5L, ATL1, DEFA1, DLL3, LILRA5, BCCIP, OLR1, DAPK2, C1QA, HES1, EPB41L3, CD24, IER3, SEMA3G, C1QC, UNC5B, SEMA3F, CTNNAL1, CDH4, CERCAM, CEACAM8

Column: pone.0121912.s002.xlsx-List_of_upregulated-GeneSymbol
Genes (154): SEMA7A, CCND1, ITGB5, ITGA6, IL18, COL6A2, EPB42, CD200, CEACAM8, CEACAM6, PDE8B, CD36, SEMA5B, LAMB1, MUC4, VCAM1, FZD2, CLEC4A, SELP, HES5, BCCIP, EFNB1, FZD7, PCDH8, HOXA1, IL2RG, EGR3, UNC5B, GAL, FOS, SEMA3F, HES6, MYC, SMO, GZMA, IRF8, IFI27, C1QC, DEFA1, IL12A, PTCRA, CDK8, TNFRSF11B, CCNA2, ALDH5A1, DAPK2, TLR5, CD59, FGF17, CRMP1, COL16A1, MMP9, CDCA7, AMIGO2, HES1, GYPB, TRAF5, CCNG1, PAK1, GATA3, IL1B, FCGR3B, COLEC12, CD177, IL18R1, EPHB2, AMIGO1, ACKR3, SLA2, ANGPTL4, TNFRSF21, COL17A1, LTF, CDH4, BAG3, ATL1, MLLT3, CCNB1, BCL2L1, CLIP3, OLR1, MAST1, AZGP1, DMTN, PCDH11X, CTNNAL1, EPB41L3, VPREB1, PCDHB11, CD5L, TP53, CD1A, CD163, ITGB4, IFIT1, DLL3, GJB6, CDH1, CD24, ZAP70, CDH26, AJAP1, LILRA5, COL5A1, ADA, CUL3, CXCL8, CDH22, IER3, CCNC, ADGRB1, CLDN5, CCNE2, LILRA3, SEMA3G, KLRG2, FZD10, APOE, MCAM, LILRB2, PRG3, C1QB, IL17D, NME5, TNFSF10, SELL, PGLYRP1, NKX3-2, TIMP3, CD3D, EFNB3, C1QA, BIK, BPI, COL8A2, IFI16, CDH2, NRP1, DLL1, TLR10, TNFSF4, GPR65, JAM3, FZD3, FGF14, CERCAM, CD34, IL18RAP, CEACAM1, BEX3, TLR8, VIPR1, FGF11, LAMC3

Column: pone.0121912.s002.xlsx-List_of_downregulated-Gene; pone.0121912.s002.xlsx-List_of_downregulated-GeneSymbol
Genes (46): CYSLTR2, CD86, LY6K, RNF125, RCAN3, BAX, DICER1, NCAM1, DEFB1, CLEC5A, IL2RA, CCL3, ACIN1, SAMHD1, CCL23, CCNA1, TCIRG1, NTF3, TLX3, TNFRSF14, CDKL5, SLC7A9, PTPN6, VEGFA, CR1, SPN, LAX1, NEUROG3, SQSTM1, IL1R1, POU3F3, LAT2, CLEC4D, PCDHA8, CRIM1, CMKLR1, TREM1, IL1RAP, RAET1E, LGALS1, CDK9, CLEC4E, ANXA5, CD38, NLRP3, TLR4

Column: pone.0121912.s001.xlsx-2Fold_Diff_Pval_0_05-Unnamed_1; pone.0121912.s001.xlsx-2Fold_Diff_Pval_0_05-Unnamed_22
Caption: is shown in Fig 4 and in supplementary information (S1 File: additional excel sheet: **S1 Dataset**)  Excel sheet with a list of genes that were differentially expressed when comparing newly diagnosed and relapsed patient samples.All genes with > 2 fold differential expression in relapsed patients samples in comparison to newly diagnosed cases are included in this list.(XLSX)  Click here for additional data file
Genes (955): NPTX1, TMEM25, KAT6A, JAK1, DNAJC12, POGLUT2, GABPB2, ZNF253, SLC9A1, CORO2B, MINPP1, TP53, ANKRD18A, DPF3, GYPA, TNFRSF14, SHISA2, DPY19L3, UPP1, MARCKSL1, E2F5, GRID1, LMAN1, ANKDD1A, PHLDB1, CLN5, DQX1, ZNF776, KL, LARP7, SMG1, HCCS, DOCK4, IGFBP4, CDK14, MMP2, USP15, MYL4, NEDD4L, MPIG6B, SLC44A3, PRSS12, ZBTB40, CUL3, CA5B, LATS2, ALDH8A1, IRS2, TRPM7, JCAD, ENOX2, SPARC, PBX4, CRABP1, IL1B, PIERCE2, ST13, COX11, FBXO31, H4C1, KLRG2, PACRGL, DENND1A, GPR84, FARP1, CD82, CD200, ARG1, CTSE, DIAPH3, FLT4, PHF20L1, TTC28, CHMP5, OSBPL3, HCN4, NYNRIN, EZR, SYCP2L, NEDD4, ABCA5, TEAD4, DISP2, COQ9, IL17D, HYCC1, TRIM15, JMJD1C, ANK1, PRKAR1B, CDCA7, CR1, CNRIP1, ARB2A, NFE2L3, AZGP1, DNMBP, ACOT2, SAG, LAPTM4B, GAL, FBN1, MYC, ZSWIM8, RBIS, AGBL5, KLHL23, P2RY6, PDE6B, RNF213, RPS6KL1, TRAP1, IPMK, SEMA3G, NDST3, CAPN11, FXYD2, DACT3, PRKAG2, SELENBP1, POGZ, MYO10, RP2, MYO1G, KCNMB1, TRIP6, AARSD1, EPCIP, ZFP1, SPR, BBOF1, IL12A, ANKS1A, TUSC1, DOCK10, BPI, TNKS, PRDM8, SERPINB1, ARHGAP22, RAVER2, AQP11, RASL12, CYP4F2, RASGRP3, CATSPERG, SDK1, STIL, TIMP2, VIPR1, NUFIP1, SETD7, MMP8, FGFR1, KATNIP, CCDC78, PALD1, RPL5, TCIRG1, PTH2R, RHOQ, CCDC88B, FRYL, GTF2IRD1, PDLIM5, GREB1, ZNF697, BAX, MARS2, POLR1D, ZNF618, RGS3, MXD1, RAB37, FRY, CFAP44, MASP2, QPCT, TAF5L, PROC, BTF3, FOXC1, SPTBN5, TNNI3, DYRK3, TRERF1, DSCC1, PHF20, NKD2, ANKRD36B, NRP1, FASN, C1QB, SDK2, MS4A3, TMPRSS11D, KREMEN1, NKX3-1, SOCS3, RHAG, SKI, TMEM237, PAPSS2, MUC4, ZNF621, LYRM7, ZNF407, B4GALT2, MTMR8, OAT, VEGFA, TEP1, JUNB, LRRFIP1, GOLM1, ABCA1, BIK, IRX6, NME5, GRTP1, ENC1, BMX, TMEM67, PHYHD1, GGTLC2, BRF1, ADRB2, STAMBPL1, PPME1, SALL4, CLEC3B, RGCC, ACAP3, CAV1, PIGA, CD177, HRH4, ADSS1, KIRREL3, ZDHHC11, ZNF181, ZBTB20, GARNL3, SLCO3A1, ST6GALNAC2, DGCR8, TMEM130, USP22, NT5C3B, ADARB2, SLC30A3, GPX7, ATP23, PTCRA, CALN1, C8orf33, DLX4, EML4, FAM8A1, RIMS3, CASKIN1, NBPF11, COL2A1, GATM, HTATIP2, CCNK, RBMX, KATNAL2, ADISSP, LRRN2, PEMT, TUBAL3, ALAS2, SNX29, SLC25A23, CHI3L1, SLC44A1, ERAP2, GTF2IRD2, WFDC1, SYK, FCHO2, TNFRSF21, GFRA3, PRAM1, MDM4, TASL, GSE1, CTDSPL, AHNAK, TGM2, SUZ12, HSD17B12, ACOT9, ISCA1, APOC1, CGREF1, SCARB1, ZNF578, BEX3, ERMN, MPND, CD163, PREPL, ASAP1, SLC20A1, SENP8, COL5A1, IL20RB, STK32B, PHAF1, FBXO38, ITGA6, PAPLN, LHFPL6, VTI1A, MFAP3L, DRAXIN, PDE11A, RAB15, COL17A1, CEP85L, MAST1, STAT4, EPB41L1, NOXA1, TMTC1, SRPX, SLC16A1, GYPB, TES, CXCL8, IL1R1, ATP6V1C1, TNFRSF10C, LYZ, CDK9, CBS, ADGRG5, SLC5A10, MRPS30, USP53, AFDN, CCND1, IL3RA, NEURL1, ANKRD37, ADAMTSL4, PRAME, ZNF627, CRMP1, ZNF334, TTYH1, PTPN20, GABRR2, SCGB3A1, MKRN3, SLC38A6, ST18, SPN, GJE1, UBR4, TMT1A, YWHAE, CTNND1, HSD17B6, TMTC3, MYO5A, RPRML, CLDN5, CA1, TUBE1, CDK11B, TSPAN33, RASAL2, EPB41L3, PLRG1, ADCY3, TXNRD3, ETNK1, SLC36A4, HM13, KIF26A, PPM1H, PRPH, ADRA2A, CKMT1B, PRKAR2B, SERPINI2, RIBC1, ANKH, NR6A1, SRSF12, TAL1, SEC62, FAM171A1, MYLK2, PDZK1IP1, HBM, AGAP4, TARP, DNAAF3, TMEM92, AKAP8L, NBPF1, SF3B4, GORASP2, CFAP45, FUT7, GPR68, CMBL, CDKL5, LRRC38, ACOXL, FLNB, GAS2L3, A2M, CA5A, BAG4, RGS12, S100Z, SLC23A1, CRIM1, SLC4A7, TMTC2, NEO1, JAM3, DRAM1, ZNF711, PIK3R6, FGF6, GBP3, HEMGN, SMC4, DLL3, DLX1, CD34, COL16A1, MYO15B, SLC22A16, CLEC5A, AJUBA, GPR146, SLA2, DPYSL3, DACT1, KLHL14, VANGL1, CDH1, NPLOC4, CEP68, LDLRAD4, FXYD6, NIPSNAP3B, FAM110D, PCDH8, HAS3, DIPK2B, CPZ, CD59, BATF3, FZD7, EEF1A1, MYO1B, CCL3L3, OXR1, SASH1, NEK1, STRADB, IRX3, GTSF1, ZDHHC21, CRIP1, KAZALD1, CCDC191, LCT, MEX3B, APOBR, WASF2, TMPO, GSC, SPATC1L, GLIS3, SLC52A3, HS3ST3A1, ATPAF1, HSF2BP, CNKSR3, C1QTNF4, ZSCAN18, SMO, C11orf21, DNTT, AMN, GP1BA, DIXDC1, PTPRC, ZNRF3, LAMC3, SLC25A13, AGGF1, S100A2, GOLGA3, ASCC3, GPATCH11, FANCC, PAQR9, RIN3, HNRNPU, PGLYRP1, SLC27A6, SLC60A2, MCF2, TRIM46, BCCIP, CYSLTR2, TACC1, FAM124B, LRFN3, P4HA3, LRP4, MSRB3, MEX3A, ACKR3, ARL4A, MFNG, SYF2, CDH22, HS3ST3B1, STX2, KBTBD7, CSTA, SACK1A, PTGER3, ASF1A, SH3RF3, PTPRJ, RNF125, HGS, ZNF114, FIGNL1, RNF183, NRTN, NLRP3, FSCN1, SAFB, TCP11, DICER1, STRN, TEDC1, AMDHD1, TRIM10, ZNF177, ANKRD26, EFCC1, PARD6B, PLAAT3, GALNT14, ELF4, TSPAN7, IRF9, LGALS3, LRRC34, ITPRID2, TOP2A, DAB2IP, MAP2K5, MIDN, PROM1, ANKRD13B, PGAP1, ERRFI1, CCNA1, SUCNR1, TBC1D24, SGTB, UNC5B, PDPN, PLCH1, APOL6, NANOS1, MSANTD2, SMAD4, SOHLH2, DEPTOR, ZDHHC23, DNAH17, ZNF519, ANKRD12, LRRC39, LRRC18, SUV39H2, RPGRIP1L, WASL, SP140, AKNA, PARPBP, SVOPL, OLFML2A, XG, UBE2V2, UBASH3B, SLC39A14, SEZ6L2, FAM221A, RAB11FIP1, PROCR, PNCK, ZNF44, GALNT10, ATP5MC3, LGSN, AMOT, S100A12, TLR4, NTRK3, STARD9, IQCN, CACNA2D4, ARVCF, CAPRIN1, AHSP, ATP11B, CD84, OAZ3, BCAN, RPA4, SACK1D, DIPK1B, FUT1, RAP2A, HDAC6, TSPAN14, SPTY2D1, LAYN, ADAMTS4, COA8, POU5F1, LPP, PLEKHA6, MIER1, ZNF547, ZBTB46, CENPV, ADGRB1, FKBP4, FOXN2, PXK, MLH3, NKX3-2, PBK, TGFB3, ALDH2, SELPLG, PTPN7, SNTB1, ARHGAP11A, COL8A2, EDN1, C1QL1, SMYD4, SLC2A4, NBPF3, PRPS2, TMEM64, RRM2, HSP90AB1, ZNF24, STAG3, PES1, MDM2, HOXC9, SUN1, PARP11, COXFA4L3, PABPC4, CCL3, PARP14, HPN, LCE5A, ZNF23, EXOC5, GLB1L, GOLM2, LACC1, TMEM45A, RTN4RL1, ABHD4, ACIN1, HDGFL3, DOCK6, TMEM135, ZNF718, AHCTF1, SLC25A24, TNS1, EGR3, USP18, DMTN, GOT2, FAM167A, TRIM34, IFT81, KIF16B, ADGRA3, MCTP1, TCP1, ZNF292, POLB, CDH4, DBNDD1, KIF18A, EMP2, KRT80, SPNS1, PGPEP1, SMC1A, SLC39A10, SLC4A1, RGS16, CYP2E1, LTF, SZT2, F2, ABI2, RHOBTB3, TNN, ADAMTS10, GALNT12, CDV3, PHTF1, HACD3, RCAN3, FKBP10, MACROD1, NOS1AP, CABIN1, SSPN, ADO, LAX1, MMP15, DLL1, DNMT3B, CCDC88C, TRH, COLEC12, PCDHA8, SLC2A9, SPAG9, LEP, COLEC11, IGLL1, PMCH, HS3ST4, CNTLN, ACVR2B, DISC1, ANPEP, TSPAN9, BOD1L1, MYL9, ALDH7A1, FKBP5, GK, TMEM107, SEC14L4, LONRF3, GNPTAB, PTK6, KDM1A, OLFM4, CBX1, ATP8A2, OLIG1, TAFA5, MLLT3, CRLF2, FPGS, FGFR3, FRMD4A, LRRC37A2, PPFIA3, SIGLEC8, ZNF706, TFAP2A, TTLL3, IER3, UBE2B, ALCAM, SIMC1, SPEG, ATL1, ABCE1, AGAP1, MYO1F, ADGRG1, COL5A2, PPP1R14C, DYSF, ZNF552, RNLS, APOE, CA2, GPRIN1, SLC7A10, PROSER2, KCNAB2, NACC2, TBX1, GON4L, REST, ZBTB8A, TMEFF1, FNBP1L, TNS3, PTPRE, LYG2, EFNB3, VCF2, RHCE, TENT5C, LOXHD1, TMEM51, ANP32E, BLTP1, IRX1, DCTN1, OPHN1, KIRREL2, IL18, KBTBD6, TSKU, ATP12A, UMODL1, SNTG2, TSLIG3C, SLC22A15, ME3, ADAM17, CD24, RAB28, GDF1, CD3D, MYO5C, ZNF417, S100P, RCOR1, HBD, XK, MAGI1, DNAH1, DGKG, CIMAP1C, ZNF695, CLIP3, CDH26, PDE8B, NBPF14, BDP1, SRSF7, COMTD1, APC, THAP2, COA1, COQ8B, DST, BCLAF3, FAM3B, STARD13, ATG2B, IFT70A, ATP2A3, ZNF544, RFLNA, CEACAM1, MDFI, LHFPL2, TAF2, RGS10, ATP10D, STXBP6, GPR88, ANKRD13D, CDK8, PGBD5, RAET1E, AP3B1, STYK1, CCNG1, MANEAL, FAM124A, KIF20A, ASAP2, ARHGAP35, NPW, ZBTB37, HIPK1, CD99L2, C1QA, PRKDC, ADCY6, ADAM9, MARK4, G2E3, LCN2, DDX50, MPP7, ADGRL1, SSH2, STOX1, STOM, GGTLC1, ULBP2, CAPN14, TPPP, TFEC, IL1RAP, CEP128, ATP9A, KCNH2, EPHA2, TANC1, ASPNAT, SNRK, FILIP1L, PGLS, PIGL, ECM1, ANKS6, AFAP1L1, HRH1, ABCD3, SCAMP4, GDF10, MCF2L, ESPN, CD38, BRI3BP, PARD3, ULK4, CFAP97, ASIC1, ZNF704, AGRN, CRACD, ALDH1A1, PLAU, PPP1CB, SSBP3, PARD6G, TCEAL9, ERC1, ARFGAP1, FAM107B, SERINC2
